Gene lists read by software from the paper's tables and supplementary files (Rummagene). Names were converted to human gene symbols, whatever the organism studied; row order is not kept.

Genes (11): AHR BRD4 BTK CCR9 CD274 EGFR FOXM1 IDO1 MAP2K7 NAMPT RIPK1
Column: mmc1.docx-0-Target

Paper: PMC12337672
